Gene lists read by software from the paper's tables and supplementary files (Rummagene). Names were converted to human gene symbols, whatever the organism studied; row order is not kept.

Genes (11): CYP2B6 CFTR CYP3A5 SLCO1B1 CYP2C19 DPYD CYP2C9 CYP2D6 IFNL3 G6PD UGT1A1
Column: v1.xml-TABLE_1-Gene

Paper: PMC8605985
